Paper: PMC6913987
Gene lists read by software from the paper's tables and supplementary files (Rummagene). Names were converted to human gene symbols, whatever the organism studied; row order is not kept.

Column: pbio.3000535.s025.xlsx-S5__Supp_Fig5I-Unnamed_1
Caption: is the mean ± standard error of the mean from 4 independent experiments. See **S13 Data**  Original data represented in S5 Fig.(XLSX)  Click here for additional data file
Genes (5): ATP6V1D ATP6V1H B2M IL6 LAMP1

Column: pbio.3000535.s015.xlsx-Fig3F-Unnamed_1
Caption: (*p < 0.05). For panels a and c, scale bar = 5 μm. See **S3 Data**  Original data represented in Fig 3.(XLSX)  Click here for additional data file
Genes (5): ATP6V1D ATP6V1H LAMP1 LAMP2 MCOLN1
